Paper: PMC10722273
Gene lists read by software from the paper's tables and supplementary files (Rummagene). Names were converted to human gene symbols, whatever the organism studied; row order is not kept.

Column: Table1.DOCX-0-Gene
Caption: Click here for additional data file
Genes (41): ABO ACE ADD1 ADRB2 ANKRD17 BCAT1 BDKRB2 COX18 CYP2D6 DPYS ETV6 F12 F5 FTO GNB3 GRIN3A HEBP1 HMGCS2 JPH3 KCNIP4 KCNJ1 KCNMA1 LUC7L2 MACROD2 MME NELL1 NTM PADI4 PAH PARD3B PHGDH PLEKHH2 PRKCB PRKCQ PROX1 SLC24A2 SLCO1B1 SNX29 THADA XPNPEP2 ZNF281
